Source: Rummagene, which extracts columns of genes from supplementary tables. Genes are given as human symbols even where the study used another organism, and not in the table's order.

Genes (320): ABCA3 ABCA5 ABCA8 ABI3BP ACSS3 ACVRL1 ADAM8 ADARB1 ADD3 ADGRD1 ADGRG6 ADGRL2 ADH1B AGER AGPAT4 AHCYL1 AHCYL2 AKAP13 ALOX5 ANK2 ANKS1A ANKUB1 ANTXR1 ANXA2 APBB1 APOBEC3C ARHGAP18 ARHGEF3 ARHGEF6 ARID5B ARMC9 ARRB1 ATF3 ATF6B ATP2A2 ATP5PO B3GALNT2 BBS1 BBS9 BMAL2 BMPER BNC2 BPTF C16orf89 C1orf21 C2 CA5B CABLES1 CALCOCO1 CALD1 CAMTA1 CANX CASP1 CAST CCDC146 CCT3 CDH13 CEACAM1 CEACAM6 CELF2 CENPA CHD3 CHRDL1 CLDN18 CLSTN1 COL11A1 COL6A2 COL6A3 COL7A1 CPAMD8 CPB2 CPED1 CRAMP1 CSNK1E CTBP2 CTDSPL CTNND1 CTSD CTSH CYP2B6 CYP4B1 DAP3 DDAH1 DDAH2 DDR2 DERL3 DGKG DIXDC1 DLGAP5 DPEP2 DRC3 DTX2 DVL1 DYNC2H1 EDNRB EGFL7 EIF1 EIF2B5 ELAPOR1 ELF2 ENTPD4 EPHB2 ERG ERICH3 ESYT2 EXOSC7 FAM107A FANCI FAP FAXDC2 FHL1 FHL2 FILIP1 FLI1 FMO3 FMOD FN1 FOSB FRMD4B FRMD5 FXYD5 GAB1 GABBR1 GART GBP2 GGCT GGT1 GLS GPI GPR141 GSTM1 GTPBP10 GTSE1 GUCY1A1 HEG1 HELLS HIF3A HM13 HNRNPDL HTATIP2 HYAL1 HYAL2 ICMT IFT80 IL33R INMT INPP5K IRF4 IRX2 ITGA1 ITGA11 ITGB4 ITIH4 ITPRID2 KAT2B KAT6A KCNH6 KIAA1217 KIF23 KLF4 KRAS LAMA3 LAMP2 LDB2 LDHA LEPR LGALS8 LIMCH1 LIMS2 LMO7 LRRK2 LSAMP LTBP4 LY75 MACF1 MANF MAP3K13 MBNL2 MECOM MEIS1 MELK MGLL MS4A15 MTA3 MTCL3 MTMR3 MTURN MUC1 MYADM MYH10 MYH14 MYO18A MYO19 MYO6 NCOR2 NDRG2 NEBL NFIC NHERF2 NIPAL3 NIPSNAP2 NME1-NME2 NMT2 NOL6 NPAS2 NPNT NPR1 NPR3 NR4A1 NUB1 NUMB NUP188 OGDH OGN OSBPL8 P3H2 PABPC1L PALLD PALM2AKAP2 PAN2 PARD3 PCDHGA4 PCOLCE2 PDE4D PDE4DIP PHF1 PI4KA PIEZO1 PREX2 PRKCE PSD3 PTCH1 PTGS2 PTPRB PYCR1 RABGGTB RAPH1 RCAN1 RECK RFWD3 RGS3 RNASEH2A RNF13 ROBO4 ROS1 RPL10A RPS6KA2 RTKN2 SANBR SCLT1 SCP2 SELENBP1 SEMA4B SEPTIN8 SERINC2 SERPINB1 SGIP1 SGK3 SGPL1 SLC35H1 SLC39A8 SLC44A1 SLC44A4 SLC50A1 SLCO2A1 SLK SMARCA2 SMARCC2 SNX25 SORBS1 SORT1 SPAG5 SPAG6 SPART SPOCK2 SPTAN1 SPTBN2 SSH2 ST3GAL3 STAT1 SULF1 SUSD4 SYNE2 SYNJ2 SYT15 TAB1 TACC2 TBC1D9 TBX2 TEK THBS1 THOC5 TMEM184A TNC TNPO2 TOP6BL TPD52 TPM1 TPRG1 TRAK2 TRIM2 TSC22D1 TSPAN8 TTBK2 TTC21A TTC7A UBA6 UBXN7 VIPR1 VWF WDPCP WNK1 WWC2 WWOX ZEB1 ZNF28 ZNF3 ZNF512 ZNF83 ZSWIM5
Column: 1471-2164-11-676-S10.XLS-S10_Final_result_list-Unnamed_8
Caption: Figure 2c. Here, we filtered by pathology group p >0.05 and took the top **10**  Additional file 10Table S10: Analysis of the exon array NSCLC data set, final result list. The final result list is the union of sub-lists A, B, and C (additional file 7, 8, and 9, respectively)  Click here for file

Genes (186): ABCA8 ABI3BP ACSS3 ACVRL1 ADAM8 ADARB1 ADD3 ADGRD1 ADGRG6 ADH1B AGER AGPAT4 AHCYL1 AKAP13 ANK2 ANKS1A ANXA2 APBB1 APOBEC3C ATF3 ATF6B ATP2A2 B3GALNT2 BBS1 BMAL2 BPTF C16orf89 C2 CALCOCO1 CALD1 CASP1 CAST CEACAM1 CELF2 CENPA CHRDL1 CLDN18 CLSTN1 COL11A1 COL6A3 CPAMD8 CPB2 CRAMP1 CTDSPL CTNND1 CTSH CYP2B6 CYP4B1 DERL3 DLGAP5 DTX2 DVL1 EDNRB EGFL7 EIF2B5 ENTPD4 EPHB2 ERG EXOSC7 FAM107A FANCI FAP FHL1 FHL2 FLI1 FMO3 FN1 FOSB FRMD5 GGCT GPI GSTM1 GTPBP10 GUCY1A1 HELLS HM13 HTATIP2 HYAL1 IFT80 IL33R INMT INPP5K IRF4 IRX2 ITGA1 ITGB4 ITIH4 ITPRID2 KIAA1217 KIF23 KLF4 LAMP2 LDB2 LEPR LIMCH1 LIMS2 LMO7 LRRK2 LTBP4 LY75 MACF1 MBNL2 MECOM MELK MS4A15 MTCL3 MTMR3 MTURN MYADM MYH10 MYO18A NCOR2 NDRG2 NEBL NFIC NHERF2 NIPAL3 NME1-NME2 NOL6 NPAS2 NPNT NPR1 NR4A1 NUB1 NUMB NUP188 OGDH OGN OSBPL8 PABPC1L PALM2AKAP2 PCDHGA4 PREX2 PTCH1 PTPRB PYCR1 RECK RNASEH2A RNF13 ROBO4 ROS1 RPL10A RPS6KA2 RTKN2 SCP2 SELENBP1 SEMA4B SERINC2 SGK3 SGPL1 SLC35H1 SLC39A8 SLCO2A1 SLK SMARCA2 SMARCC2 SNX25 SORBS1 SORT1 SPAG5 SPAG6 SPART SPTAN1 SSH2 ST3GAL3 STAT1 SULF1 SYT15 TACC2 TBX2 TEK THBS1 TMEM184A TNC TOP6BL TPM1 TSC22D1 TTC7A VIPR1 VWF WNK1 WWC2 WWOX ZEB1 ZNF28 ZNF512
Column: 1471-2164-11-676-S9.XLS-S9_Result_list_C-Unnamed_3
Caption: focusing on probe sets that are known from transcript annotations (UCSC genome browser, database hg1**9**)  Additional file 9Table S9: Analysis of the exon array NSCLC data set, result sub-list C  Click here for file

Genes (99): ABCA5 ADD3 AGPAT4 AHCYL1 ANTXR1 ANXA2 ARID5B ARMC9 ATP5PO BBS9 BNC2 C2 CAMTA1 CANX CDH13 CEACAM6 CHD3 COL6A2 CSNK1E CTBP2 CTNND1 CTSD DDAH1 DDAH2 DGKG DYNC2H1 ELAPOR1 ELF2 ERICH3 ESYT2 FMO3 FMOD FN1 FXYD5 GABBR1 GBP2 GGCT GGT1 GLS GPR141 HNRNPDL ICMT IFT80 IRF4 KAT6A KCNH6 KIAA1217 LAMA3 LAMP2 LGALS8 LY75 MTMR3 MUC1 MYO18A MYO6 NCOR2 NIPAL3 NIPSNAP2 NMT2 NOL6 NPR3 NUB1 OGDH OSBPL8 PALLD PAN2 PARD3 PDE4DIP PHF1 PI4KA PIEZO1 PSD3 PTGS2 RAPH1 RGS3 SANBR SCLT1 SEPTIN8 SERPINB1 SGIP1 SLC35H1 SLC44A1 SLC44A4 ST3GAL3 SUSD4 SYNE2 TAB1 THBS1 TPM1 TRIM2 TSPAN8 TTBK2 TTC21A UBXN7 WDPCP WNK1 ZNF3 ZNF83 ZSWIM5
Column: 1471-2164-11-676-S7.XLS-S7_Result_list_A-Unnamed_3
Caption: p >0.05 and took the top 100 genes with most extreme SI (additional file **7**)  Additional file 7Table S7: Analysis of the exon array NSCLC data set, result sub-list A  Click here for file

Genes (15): ADD3 ANTXR1 CLSTN1 CTNND1 ESD FN1 KIAA1217 MYH14 MYO18A NCOR2 NUMB POLR2A SLK SYNE2 TPM1
Column: 1471-2164-11-676-S4.XLS-S4_qRT-PCR_assays-Table_S4_Quantitative_RT-PCR_assays_for_detection_with_SYBR
Caption: to all known transcripts (gene level expression). Assay details are given in additional file **4**  Additional file 4Table S4: Quantitative RT-PCR assays for detection with SYBR™. Primer pairs for transcript variant specific qRT-PCR assays together with the expected amplicon length  Click here for file

Genes (10): ADD3 CLSTN1 FN1 KIAA1217 MYH14 MYO18A NCOR2 NUMB SLK SYNE2
Column: 1471-2164-11-676-S3.XLS-S3_RT-PCR_assays-Table_S3_Endpoint_RT-PCR_assays
Caption: Immolase™ DNA polymerase (ImmoMix and ImmoMix Red, Bioline GmbH, Luckenwalde, Germany) was performed for **3**  Additional file 3Table S3: Endpoint RT-PCR assays. Primer pairs for RT-PCR assays and amplicon lengths of the expected transcript variants  Click here for file

Genes (13): ADD3 ANTXR1 CLSTN1 CTNND1 FN1 KIAA1217 MYH14 MYO18A NCOR2 NUMB SLK SYNE2 TPM1
Column: 1471-2164-11-676.nxml--Unnamed_0
Caption: Of the **1**  Validation results of candidate genesGeneADD3ANTXR1CLSTN1CTNND1FN1KIAA1217MYH14MYO18ANCOR2NUMBSLKSYNE2TPM1

Genes (95): ABCA3 ADGRL2 AHCYL2 ALOX5 ANK2 ANKS1A ANKUB1 ARHGAP18 ARHGEF3 ARHGEF6 ARRB1 ATF6B B3GALNT2 BBS1 BMPER C1orf21 CA5B CABLES1 CCDC146 CCT3 COL7A1 CPED1 CTDSPL DAP3 DDR2 DIXDC1 DPEP2 DRC3 DTX2 EIF1 EIF2B5 ENTPD4 EPHB2 ERG FAXDC2 FHL2 FILIP1 FRMD4B GAB1 GART GPI GTSE1 HEG1 HELLS HIF3A HYAL2 INMT IRX2 ITGA11 ITPRID2 KAT2B KRAS LDHA LIMS2 LMO7 LSAMP MANF MAP3K13 MEIS1 MGLL MTA3 MTCL3 MTURN MYH14 MYO19 NME1-NME2 NUMB P3H2 PALM2AKAP2 PCDHGA4 PCOLCE2 PDE4D PRKCE RABGGTB RCAN1 RECK RFWD3 ROS1 RPS6KA2 SCP2 SLC50A1 SMARCC2 SPART SPOCK2 SPTBN2 SYNJ2 TACC2 TBC1D9 THOC5 TNPO2 TPD52 TPRG1 TRAK2 UBA6 VIPR1
Column: 1471-2164-11-676-S8.XLS-S8_Result_list_B-Unnamed_3
Caption: the SI. We took the top 100 genes with most extreme SI (additional file **8**)  Additional file 8Table S8: Analysis of the exon array NSCLC data set, result sub-list B  Click here for file

Paper: PMC3053589
